Paper: PMC12256715
Source: Rummagene, which extracts columns of genes from supplementary tables. Genes are given as human symbols even where the study used another organism, and not in the table's order.

Column: IJD-64-1425.nxml-TABLE_1-Gene
Genes (6): LAMB3, ITGA3, KRT14, LAMA3, PKP1, COL7A1
